Paper: PMC12680620
Gene lists read by software from the paper's tables and supplementary files (Rummagene). Names were converted to human gene symbols, whatever the organism studied; row order is not kept.

Column: 41467_2025_65896_MOESM1_ESM.pdf-5-Marker
Genes (8): CD69, CD40LG, CD8A, CD19, IL4, LAMP1, CD4, IL2
